Source: Rummagene, which extracts columns of genes from supplementary tables. Genes are given as human symbols even where the study used another organism, and not in the table's order.

Genes (1162): AACS, AARSD1, ABCB10, ABCB7, ABHD10, ABHD16A, ABHD5, ABRACL, ABRAXAS2, ACAD11, ACAP2, ACBD5, ACBD6, ACOT8, ACOX3, ACP2, ACSF2, ADAM12, ADAM9, ADD1, ADGRG1, ADPRS, AFAP1, AGA, AGR3, AHCY, AHNAK2, AK6, AKR1B10, AKR1C2, AKT2, ALAD, ALDH3A2, ALDOC, ALG5, ANAPC16, ANK3, ANKRD1, ANKRD22, ANKRD28, ANKRD52, ANP32A, ANPEP, ANXA8, AP1G2, AP1S1, AP1S2, AP3B1, AP3B2, AP3M2, AP3S1, APLP2, APOL2, APOO, APOOL, APP, AQR, ARFGAP3, ARFGEF2, ARGLU1, ARHGAP29, ARHGAP35, ARHGDIB, ARHGEF2, ARID2, ARK2N, ARMC6, ARRDC1, ARSA, ASCC1, ASCC3, ASMTL, ASNS, ASPSCR1, ATAD2, ATG101, ATG4B, ATOX1, ATP1B1, ATP5ME, ATP5MJ, ATP5PF, ATP6V1B1, ATPAF1, ATRIP, ATXN2L, AUP1, AVL9, AXL, B2M, B4GALT3, B4GAT1, BABAM2, BACC1, BAG1, BAG2, BAG3, BAIAP2L1, BAX, BCAR3, BCKDK, BCL2L1, BDH1, BICD2, BIN1, BIRC6, BLOC1S1, BLOC1S2, BMS1, BOLA3, BRCC3, BST2, BUD23, C11orf58, C1QTNF3, C5orf15, C5orf22, C8orf33, CA8, CAB39L, CALB2, CALCOCO2, CALD1, CALML5, CALU, CAMK1D, CAMK2G, CAMLG, CAMSAP3, CAPN1, CAPN2, CAPRIN1, CAPZA2, CASP14, CASP6, CASP7, CASP8, CBR4, CBS, CBX1, CCDC124, CCDC25, CCDC50, CCDC90B, CCDC93, CCN1, CCNDBP1, CCZ1, CD2BP2, CD47, CD74, CDC20, CDC23, CDC42BPA, CDC42BPG, CDC42EP4, CDC42SE2, CDCP1, CDH1, CDK4, CDK6, CDYL, CEBPZ, CEP170, CERS2, CFAP298, CFAP36, CGN, CHAF1B, CHD1L, CHM, CHMP1B, CHMP4B, CHRAC1, CHTOP, CIP2A, CKMT1A, CKS1B, CLIC3, CLIC4, CLMN, CLN5, CLPB, CLPTM1, CLUH, CMTR1, CNOT12, CNOT2, CNP, CNPY3, COA7, COG3, COG4, COG6, COG7, COG8, COIL, COL1A1, COL6A1, COMMD10, COMMD4, COMMD5, COMMD6, COMMD8, COMT, COQ9, CORO1A, COX20, COX4I1, CPD, CPNE2, CPPED1, CPSF2, CPSF7, CRIP2, CRLF3, CSNK1D, CST3, CSTF2T, CTSZ, CTTNBP2NL, CUTA, CWC15, CWF19L1, CXADR, CYP1A1, CYP20A1, CYP51A1, CZIB, DAB2IP, DAG1, DAP3, DCAF13, DCAKD, DCD, DCK, DCPH1, DCTD, DCTN6, DDHD2, DDX17, DDX41, DDX5, DDX52, DENND10, DENND2D, DGKA, DHCR24, DHRS11, DHRS2, DHRS3, DHTKD1, DHX40, DLGAP4, DNAJC13, DNAJC7, DNLZ, DNMBP, DOCK9, DPF2, DPP7, DR1, DSG2, DTD1, DTNBP1, DYNC1LI2, EBP, ECE2, ECI2, ECT2, EDF1, EDRF1, EEF1A2, EEF2, EEFSEC, EFEMP1, EFL1, EGFR, EHHADH, EIF1, EIF4B, EIF4E2, ELAPOR1, ELMO2, ELMO3, ELMOD2, ELOC, EMC4, EMC7, EMC8, ENDOG, ENSA, EPB41L2, EPCAM, EPHX2, EPM2AIP1, EPPK1, EPS15, ERAP1, ERBB2, ERCC6L, ERLEC1, ERMP1, ESRP2, EXOC1, EXOC4, EXOC7, EXOSC1, EXOSC10, EZH2, F11R, F3, F8A1, FABP7, FAM114A1, FAM91A1, FANCI, FAR1, FBL, FBXO22, FCHO2, FERMT1, FHOD1, FKBP10, FKBP15, FKBP9, FLNC, FMNL1, FNBP1L, FOXRED1, FREM2, FSCN1, FTH1, FTL, FUNDC1, FUNDC2, FUS, FYTTD1, GABARAPL2, GABPA, GALNT2, GALNT7, GAPVD1, GATAD2A, GATC, GATD3, GFPT2, GGA2, GGACT, GGPS1, GIT1, GLMN, GLRX, GM2A, GMNN, GNAI2, GNAO1, GNB1, GNB4, GNE, GNG10, GNG5, GNPDA1, GOLGA1, GOLGB1, GOLIM4, GOLPH3, GOLPH3L, GOLT1B, GOPC, GPC4, GPHN, GPN3, GPNMB, GPT2, GPX1, GPX8, GRHL2, GRIPAP1, GRSF1, GSK3A, GSTO1, GSTP1, GSTT2, GTF2A1, GTF2B, GTF2H1, GTF3C4, GTPBP10, GTPBP3, GUF1, GUSB, GYG1, GYS1, H1-0, H1-2, H1-5, HARS2, HAUS5, HAX1, HDAC1, HDDC2, HEATR6, HELLS, HEMK2, HEXIM1, HIGD1A, HIGD2A, HIP1, HK2, HLA-A, HLCS, HLTF, HMCES, HMGCS1, HNMT, HNRNPA1, HNRNPR, HOOK1, HOOK2, HPF1, HS1BP3, HSCB, HSD17B11, HSDL1, HSF1, HSPA2, HSPA6, IAH1, ID1, IFI16, IFIT1, IFIT2, IFIT3, IFIT5, IFT25, IFT80, IGF2BP2, IGF2BP3, IGF2R, IGFBP5, IKBIP, ILK, IMP4, IMPA2, INF2, INTS2, INTS3, INTS5, INTS7, IPO11, IPO8, IQGAP2, IQGAP3, IRAK1, IRF2BP1, IRF2BP2, IRF3, IRF6, ISCA2, ISCU, ISG15, ISYNA1, ITGA5, ITGB4, ITPA, ITPK1, IVNS1ABP, JAGN1, KAT7, KCTD9, KDM1A, KEAP1, KHDRBS1, KHK, KIF11, KIF14, KIF20A, KIF22, KIF2C, KIFC1, KLC2, KLHL11, KPNA2, KRR1, KRT16, KRT17, KRT2, KRT23, KRT5, KRT7, KRT86, KRT9, KYNU, LAMA3, LAMTOR1, LAMTOR2, LAMTOR3, LARP1, LARP4B, LASP1, LBR, LDLR, LEMD2, LHPP, LMAN2L, LNPEP, LPCAT2, LRATD2, LRBA, LRRC14B, LRRC20, LRRC58, LRRFIP2, LSM1, LSM14A, LSM3, LSM4, LSM8, LUC7L3, LXN, LYRM4, LYRM7, M6PR, MACROD1, MAD2L1, MAGT1, MAN1A2, MAN1B1, MANF, MAP1S, MAP2K2, MAP2K7, MAP7D3, MAPK13, MAPKAP1, MAPKAPK2, MARCHF5, MARCKSL1, MARK2, MAT2B, MAZ, MB, MCAM, MCL1, MCM4, MCU, MFAP1, MFF, MFGE8, MFN2, MGAT1, MGME1, MGP, MGST3, MIA2, MICALL1, MICOS13, MICU1, MIEN1, MIF, MIPEP, MIX23, MKKS, MLKL, MLPH, MLST8, MMAB, MMGT1, MON2, MPRIP, MPZL1, MRFAP1, MRPL30, MRPL39, MRPL47, MRPL58, MRPS16, MRPS17, MRPS21, MRPS34, MTA1, MTARC1, MTARC2, MTERF3, MTIF2, MTM1, MTOR, MTPAP, MUC1, MVB12A, MVK, MVP, MYADM, MYCBP, MYD88, MYLK, MYO1D, MYO5A, NAA35, NAA38, NAAA, NAPG, NARS2, NAXD, NBN, NCAPD2, NCAPG, NCAPH, NCBP1, NCBP2, NCBP2AS2, NCCRP1, NCDN, NCK1, NDC80, NDE1, NDRG1, NDUFAF3, NDUFAF4, NDUFB10, NDUFB5, NDUFB6, NDUFS8, NECAP1, NECAP2, NEDD1, NEDD4L, NEMF, NES, NEXN, NFIC, NFKB2, NGLY1, NHLRC2, NHP2, NIFK, NIN, NIPSNAP2, NLRP2, NME3, NOA1, NOB1, NOC2L, NOC3L, NOL7, NOL9, NONO, NOP10, NOSIP, NPC2, NPTN, NQO1, NR3C1, NSA2, NT5C, NT5C3A, NT5E, NTPCR, NUBPL, NUDT1, NUDT14, NUDT16L1, NUMB, NUP153, NUP205, NUP88, OAS3, OCIAD1, OCIAD2, OPTN, ORC5, OSBPL11, OTULIN, OVCA2, OXSM, P3H1, P4HTM, PABPN1, PADI2, PAFAH1B2, PAIP2, PAK1, PALLD, PALM2AKAP2, PALS1, PAPOLA, PARD3, PARP4, PCM1, PCNP, PCYOX1, PCYOX1L, PDCD2, PDCD2L, PDCD4, PDPR, PDRG1, PDS5A, PDZD11, PEF1, PEX5, PFKFB2, PGR, PGS1, PHAX, PHF6, PI4K2A, PI4KB, PICK1, PIK3R2, PIK3R4, PIP, PIP4K2A, PKM, PKN2, PKP1, PKP4, PLEKHF1, PLIN2, PLOD1, PM20D2, PMF1, PML, PMS2, PNKP, PNPLA6, POFUT1, POGLUT1, POGLUT3, POGZ, POLA1, POLD1, POLD2, POLR1A, POLR2A, POLR2E, POLR2F, POLR2G, POLR2J, POLR2L, POLR3B, POLR3C, POMP, POP4, PPIL3, PPIL4, PPL, PPM1B, PPP1R14B, PPP1R14C, PPP1R21, PPP1R8, PPP2R5C, PPP4R2, PPP6R1, PPP6R2, PPWD1, PREX1, PRKACB, PRKCD, PRKD2, PRPF3, PRPF8, PRSS23, PRTFDC1, PRUNE1, PRXL2B, PSMB6, PSMB8, PSMD10, PSMD4, PSMD9, PSME3IP1, PTCD3, PTGR3, PTK2, PTK7, PTMS, PTPRK, PTRH1, PUM1, PUM3, PVR, PWP1, PYCARD, PYCR2, PYM1, QKI, QRICH1, QSOX1, QTRT2, RAB11FIP5, RAB22A, RAB23, RAB24, RAB3A, RAB3GAP1, RAB5B, RAB9A, RABEP2, RABGGTB, RABL6, RAD21, RAD51, RAI14, RANBP6, RANBP9, RAP2B, RARRES1, RARS2, RB1, RBBP5, RBKS, RBL1, RBM10, RBM12, RBM17, RBM22, RBM27, RBM38, RBM42, RBM8A, RBP1, RCOR1, RDH11, REEP3, REL, REPS1, RETSAT, REXO2, RFC3, RFC5, RGS10, RHOA, RHOT1, RIGI, RIMOC1, RIOK3, RMDN1, RNASET2, RNF14, RNF149, RNF40, ROMO1, RPIA, RPL10A, RPL13A, RPL23A, RPL24, RPL26L1, RPL31, RPL35, RPL36, RPL36AL, RPL4, RPLP2, RPP14, RPP25, RPP25L, RPRD1A, RPRD2, RPS11, RPS23, RPS26, RPS27, RPS27L, RPS28, RPS3A, RRAGA, RRAGC, RRAS, RRM2, RRM2B, RRP12, RTKN, RTL8C, RTN3, RTN4IP1, RUFY2, S100A16, S100A2, S100A4, S100A8, S100A9, S100P, SACK1H, SAP30BP, SATB1, SBSN, SCAF8, SCAMP1, SCD, SCFD2, SCIN, SCO1, SCYL1, SDC1, SDC4, SDHB, SEC23A, SEC24D, SEC61A1, SEC61B, SEC63, SELENOF, SELENOO, SEPHS1, SERPINA6, SERPINB1, SERPINB3, SERPINB5, SERPIND1, SET, SETD7, SF3A2, SF3A3, SFXN3, SGSH, SH3BGRL2, SH3PXD2B, SHC1, SHOC2, SIN3A, SIRT2, SIRT5, SKIC3, SLC25A11, SLC25A12, SLC25A15, SLC25A17, SLC25A20, SLC25A32, SLC25A6, SLC27A3, SLC35B2, SMAP1, SMAP2, SMARCA1, SMARCA4, SMARCA5, SMARCC1, SMG8, SMN1, SMPDL3A, SMPDL3B, SMURF2, SMYD3, SNF8, SNRPB, SNRPD1, SNTB2, SNU13, SNW1, SNX18, SNX9, SOAT1, SPCS1, SPG21, SPINT2, SPTBN2, SRC, SRGAP2, SRP19, SRPK1, SRSF11, SSNA1, SSU72, STARD10, STAU1, STEEP1, STK10, STK4, STMN2, STRN4, STT3A, STX4, STX7, STXBP1, STXBP3, SUMO1, SUMO2, SUN2, SUPT16H, SUPT4H1, SUPT5H, SUPV3L1, SUSD2, SWAP70, SYMPK, SYNCRIP, SYNGR2, SYPL1, TACC3, TACSTD2, TAF15, TAF6, TAF7, TAGLN, TAMM41, TAOK3, TARS2, TATDN1, TBC1D13, TBC1D2, TBC1D24, TBCE, TCAF1, TCOF1, TDP2, TDRD7, TDRKH, TEAD1, TEAD3, TELO2, TES, TEX10, TFAP2A, TFAP2C, TFB1M, TFB2M, TGFBI, THBS1, THEM6, THOC1, THOC3, THOC7, THTPA, THUMPD1, THYN1, TIA1, TIGAR, TIMM17B, TIMM21, TIMM29, TMCO1, TMED5, TMEM11, TMEM14C, TMEM165, TMEM263, TMEM33, TMEM97, TMSB4X, TMT1A, TMX1, TMX2, TNC, TNPO2, TOM1L1, TOM1L2, TOMM7, TOP2A, TOR1A, TOR2A, TP53BP1, TPD52L2, TPX2, TRABD, TRAPPC1, TRAPPC11, TRAPPC4, TRIM16, TRIM29, TRIM56, TRIO, TRIOBP, TRIP11, TRMT1L, TRMT5, TRPS1, TSC22D1, TSPO, TSPYL1, TSR1, TTC27, TTC38, TTC4, TTC5, TTN, TUBA1C, TUBB6, TXNDC15, TXNIP, TXNRD2, TYMP, UACA, UBE2A, UBE2C, UBE2D3, UBE2Q1, UBE2S, UBE2T, UBE3C, UBFD1, UBL5, UBR4, UCKL1, UEVLD, UFC1, UGCG, UNC13D, UNG, UQCC2, UQCRH, URM1, UROD, USP11, USP19, USP8, USP9X, UTP14A, UTP4, UXS1, VAC14, VAMP7, VBP1, VEZF1, VIM, VPS13C, VPS18, VPS26B, VPS36, VPS37B, VPS37C, VPS51, WASF2, WASHC3, WASHC5, WDR11, WDR37, WDR4, WDR43, WDR47, WIPI2, WTAP, XAB2, XIAP, XPA, XPO7, XRCC4, XTBD1, XXYLT1, YES1, YIPF5, YJU2, YTHDC2, YTHDF3, ZBTB7A, ZC3H7A, ZC3HC1, ZCCHC8, ZFPL1, ZFR, ZFTRAF1, ZFYVE19, ZFYVE21, ZGPAT, ZMAT2, ZMPSTE24, ZNF207, ZYG11B
Column: oncotarget-09-9645-s005.xlsx-protein_list-Proteins_with_a_delta_higher_than_1_5_or_-1_5_in_RP_data
Caption: lower than −1.5 were identified for each cell line/treatment combination (Supplementary Tables 3 and **4**)

Genes (785): AARSD1, ABCB10, ABHD16A, ABHD6, ABR, ABRACL, ACBD6, ACOX3, ACSF2, ACSL4, ACYP2, ADAM12, ADD1, ADGRG1, AGR3, AGTPBP1, AHNAK2, AIFM2, AKAP12, AKR1B10, AKR1C2, ALAD, ALDH1A3, ALDH2, ALG2, ALG5, ANAPC1, ANAPC16, ANK3, ANKFY1, ANKRD1, ANKRD28, ANLN, ANPEP, ANXA8, AP1G2, AP3B1, AP3M2, APIP, APOL2, APOO, ARFGAP3, ARFGEF2, ARGLU1, ARHGAP17, ARHGAP29, ARHGAP35, ARHGEF2, ARID2, ARMCX3, ARPIN, ASCC1, ASCC3, ASF1B, ASPSCR1, ATAD2, ATG4B, ATOX1, ATP13A1, ATP5MJ, ATP6V0A1, ATRIP, AURKA, AURKB, AVL9, B3GAT3, B4GALT3, B4GAT1, BCAS1, BCKDK, BCL10, BCL2L1, BDH2, BICD2, BIRC6, BLOC1S1, BLOC1S2, BOLA3, BRAT1, BSPRY, BST2, BTAF1, BUD23, C11orf58, C1QTNF3, C5orf15, C5orf22, C8orf33, CAB39L, CALCOCO2, CALML5, CALU, CAPN2, CAPS, CASP8, CAVIN3, CCDC134, CCDC25, CCDC90B, CCN1, CCNA2, CCZ1, CD276, CD47, CDC20, CDC23, CDC27, CDC42BPB, CDC42BPG, CDC42EP4, CDC42SE2, CDCP1, CDKAL1, CDYL, CEP170, CERS2, CFAP298, CGN, CHAF1B, CHM, CHMP1B, CIP2A, CKB, CKMT1A, CKS1B, CLMN, CLN5, CLPTM1, CLU, CMBL, CMSS1, CMTR1, CNNM3, CNPY3, COA7, COG3, COG4, COG5, COG6, COG7, COG8, COIL, COL1A1, COL6A1, COMMD6, COX20, COX7B, COXFA4L3, CPD, CPNE2, CPS1, CPSF7, CRIP2, CRYAB, CRYM, CRYZL1, CST3, CTSC, CTTNBP2NL, CWC15, CYBA, CYP20A1, CYP51A1, CYTH2, DAB2IP, DCAKD, DCD, DCUN1D5, DDX24, DDX41, DDX56, DENND10, DENND2D, DHTKD1, DHX40, DIP2B, DLGAP4, DNPH1, DPF2, DPP7, DPYSL5, DRAP1, DST, DUS2, EARS2, ECE2, ECHDC1, ECI2, EDF1, EDRF1, EEF1A2, EEFSEC, EFEMP1, EHHADH, ELAPOR1, ELMO2, ELMO3, ELMOD2, EMC4, EMC7, EMC8, ENOSF1, ENSA, EPDR1, EPHA2, ERGIC3, ERLEC1, ERMP1, ESRP2, EXOC1, EZH2, FABP7, FAR1, FBLN1, FBXO22, FHL3, FHOD1, FKBP10, FLNC, FMNL1, FNBP1, FOXK1, FOXRED1, FTL, FTSJ3, FUNDC2, FUT8, FYTTD1, GABARAPL2, GABPA, GALNT3, GATAD2A, GATB, GBP1, GDAP1, GINS1, GIT1, GLT8D1, GNA13, GNAQ, GNB1, GNE, GNG10, GOLGA1, GOLPH3, GOPC, GPN3, GPRC5A, GPT2, GPX8, GSK3A, GSTM4, GSTT1, GTF2H1, GTPBP1, GUF1, GYS1, H1-5, HAX1, HDHD2, HDHD3, HEATR6, HELLS, HIGD1A, HIGD2A, HIP1, HLA-A, HLCS, HMCES, HMG20B, HMGN1, HMGN2, HMOX1, HNMT, HNRNPA3, HNRNPR, HPDL, HPF1, HS1BP3, HSD17B11, HSF1, HSPA6, HTATIP2, HUS1, IAH1, ID1, IFI16, IFIT1, IFIT3, IFT80, IGF2BP2, IGF2R, IGFBP5, IKBIP, IKBKB, IKBKG, IL18, IMP3, INTS3, INTS5, IPO11, IPO8, IQGAP2, IQGAP3, IRAK1, IRF2BP2, ISCA2, ISY1, ITGA5, ITGA6, ITGB4, ITGB5, ITPRID2, IVNS1ABP, JMJD6, KANK2, KCTD9, KEAP1, KGD4, KHDRBS1, KIAA2013, KIF14, KIFC1, KLHL11, KRR1, KRT10, KRT14, KRT2, KRT5, KRT86, KRT9, KYNU, L2HGDH, LAD1, LAMA3, LAMTOR3, LARP1, LDHB, LGALS3BP, LGALS8, LLGL2, LMAN2L, LONP2, LRATD2, LRBA, LRRC20, LRRFIP2, LRTM3, LSM14A, LSM4, LXN, LYRM4, LYRM7, M6PR, MACROD1, MAD2L1, MAGT1, MAN1B1, MANBA, MAP1B, MAP7D3, MAPK13, MAPKAP1, MARCHF5, MARCKSL1, MARK2, MBNL2, MCAM, MCL1, MCM4, MEA1, MED15, MED4, METTL1, MFF, MFGE8, MGME1, MIA2, MIEN1, MIPEP, MISP, MIX23, MKKS, MLKL, MLST8, MLYCD, MMAB, MMADHC, MMGT1, MPDU1, MPRIP, MPZL1, MRFAP1, MRPL14, MRPL16, MRPL2, MRPL22, MRPL23, MRPL24, MRPL3, MRPL30, MRPL37, MRPL41, MRPL45, MRPL47, MRPL58, MRPS16, MRPS18A, MRPS21, MRPS30, MTIF2, MTOR, MTPAP, MTR, MVB12A, MXRA7, MYADM, MYD88, MYLK, MYO5C, NAA35, NAA38, NAGA, NAGLU, NARS2, NBAS, NBN, NCAPD2, NCAPG, NCAPG2, NCBP1, NCBP2AS2, NCCRP1, NDUFA3, NDUFB1, NDUFB8, NECAP2, NEDD4L, NEK9, NES, NEXN, NFIC, NGLY1, NLRP2, NMI, NMRAL1, NOA1, NOC2L, NOL7, NOP10, NPC2, NPNT, NSA2, NT5C, NT5DC2, NUB1, NUCKS1, NUDT14, NUDT16L1, NUMB, NUP205, OAS3, ORC5, PADI2, PAK1, PAK1IP1, PALLD, PALM2AKAP2, PANK3, PANK4, PARP14, PARP4, PDCD2, PDCD4, PDPR, PDRG1, PDZD11, PEF1, PFKFB2, PGS1, PHAX, PHC3, PI4K2A, PI4KB, PIGT, PIK3R2, PIP, PIR, PKM, PKN2, PKP1, PLCG1, PLEC, PLEKHF2, PLOD2, PM20D2, PMS2, POGLUT1, POGZ, POLA1, POLB, POLD3, POLR1A, POLR1E, POLR2F, POLR2G, POLR2L, POLR3A, POLRMT, POU2F1, PPIL4, PPM1B, PPM1F, PPP1R3D, PPP2R5C, PPP4R2, PPP6R2, PREPL, PRIM1, PRIM2, PRKACB, PRKD2, PRMT3, PRMT6, PRODH, PRSS23, PRXL2A, PRXL2B, PSAT1, PSMB8, PSME3IP1, PTGR3, PTK7, PTPRK, PTRH1, PUM1, PUM3, PVALB, PVR, QKI, QTRT2, RAB32, RAB3A, RAB9A, RABGGTB, RABIF, RABL6, RAD51, RANBP9, RAP2B, RARRES1, RB1, RBM12, RBM22, RBM38, RBP1, REEP3, REL, RELA, RHOT1, RHPN2, RIGI, RIMOC1, RIOK3, RIPK1, RNASEH2C, RNASET2, RNF40, RNGTT, ROMO1, RPL22L1, RPL24, RPL26L1, RPP25, RPP25L, RPP40, RPRD1A, RPS28, RRM2, RRM2B, RTF2, RTKN, RTL8C, RTN3, RTN4IP1, RUFY2, S100A1, S100A2, S100A7, S100A8, S100A9, S100P, SAMHD1, SBSN, SCAF8, SCAMP1, SCRN3, SCYL1, SDC1, SDHAF2, SEC24D, SEC61A1, SEMA3C, SERPINA6, SERPINB3, SERPINB5, SERPINE1, SET, SF3A2, SGSH, SH3PXD2B, SHOC2, SHPK, SIRT2, SIRT5, SKIC3, SLC12A2, SLC25A15, SLC25A17, SLC25A19, SLC25A32, SLC27A3, SLC29A1, SLC2A1, SLC35B2, SMAD3, SMAP1, SMAP2, SMARCA4, SMARCC1, SMN1, SMPDL3B, SMURF2, SMYD3, SNRPB, SNTB2, SNX9, SOAT1, SORT1, SPC25, SPCS1, SPINT2, SRP19, SRPK1, SRXN1, STAM2, STAMBPL1, STARD10, STAT6, STEEP1, SULT2B1, SUPT16H, SUPT4H1, SUSD2, SVIL, SYNGR2, SYPL1, SYTL2, TAB1, TACC1, TACSTD2, TAF6, TAGLN, TARS2, TBC1D13, TBC1D2, TBC1D24, TCAF1, TDRD7, TEAD1, TEFM, TELO2, TES, TEX10, TFAP2A, TFB1M, TGFB1I1, TGFBI, TGM2, TGOLN2, THBS1, THG1L, THOC1, THOC2, THOC3, THOC7, THTPA, THYN1, TIMM17B, TIMM29, TIMP3, TLN2, TM9SF4, TMED5, TMEM11, TMEM160, TMEM165, TMEM263, TMEM97, TMSB4X, TMTC3, TNPO2, TNPO3, TOM1L1, TOR2A, TP53BP1, TPD52L2, TRA2B, TRAPPC1, TRAPPC11, TRAPPC9, TRIM16, TRIM29, TRIM3, TRIM47, TRIM56, TRIO, TRIOBP, TRPS1, TSC22D1, TSLIG3A, TSR1, TTC27, TTC4, TTC5, TTC9, TTI2, TUBB6, TXNRD2, TYMP, UBAP2, UBASH3B, UBE2A, UBE2D3, UBE2Q1, UBL5, UBR4, UEVLD, UFSP2, UGCG, UGP2, UHRF1, UNC13D, UNG, UQCC2, URM1, UROD, USP11, USP9X, UTP14A, UTP6, UXS1, VAC14, VAV2, VEZF1, VPS13C, VPS33B, VPS36, VPS51, VRK1, WASF2, WASHC3, WASHC4, WDHD1, WDR44, WDR55, WTAP, XIAP, XPA, XPO5, XPO7, XRCC4, YES1, YIPF5, YRDC, YY1, ZBTB7A, ZC3H7A, ZC3HC1, ZCCHC8, ZFPL1, ZFTRAF1, ZGPAT, ZMIZ2, ZNF207
Column: oncotarget-09-9645-s004.xlsx-protein_list-Proteins_with_a_delta_higher_than_1_5_or_-1_5_in_MTF_data
Caption: higher than 1.5 or lower than −1.5 were identified for each cell line/treatment combination (**Supplementary Tables 3**)

Paper: PMC5839391
